Paper: PMC12106331
Source: Rummagene, which extracts columns of genes from supplementary tables. Genes are given as human symbols even where the study used another organism, and not in the table's order.

Column: Table2.xlsx-Sheet1-ABCC1
Genes (246): ACO1, ACSF2, ACSL3, ACSL4, ACVR1B, AGPAT3, AIFM2, AKR1C1, AKR1C2, AKR1C3, ALB, ALOX12, ALOX12B, ALOX15, ALOX15B, ALOX5, ALOXE3, ANGPTL7, ANO6, ARRDC3, ASNS, ATF3, ATF4, ATG13, ATG16L1, ATG3, ATG4D, ATG5, ATG7, ATM, ATP5MC3, ATP6V1G2, AURKA, BACH1, BAP1, BECN1, BID, BMAL1, BNIP3, BRD4, CA9, CAPG, CARS1, CAV1, CBS, CD44, CDKN1A, CDKN2A, CDO1, CEBPG, CHAC1, CHMP5, CHMP6, CISD1, CISD2, CRYAB, CS, CXCL2, CYBB, DDIT3, DDIT4, DNAJB6, DPP4, DRD4, DRD5, DUOX1, DUOX2, DUSP1, EGFR, EGLN2, EIF2AK4, EIF2S1, ELAVL1, EMC2, ENPP2, EPAS1, FADS2, FANCD2, FBXW7, FDFT1, FH, FLT3, FTH1, FTL, FTMT, G6PD, GABARAPL1, GABARAPL2, GABPB1, GCH1, GCLC, GCLM, GDF15, GLS2, GOT1, GPT2, GPX2, GPX4, GSS, HAMP, HAVCR1, HBA1, HELLS, HERPUD1, HIC1, HIF1A, HILPDA, HMGB1, HMGCR, HMOX1, HNF4A, HRAS, HSBP1, HSD17B11, HSF1, HSPA5, HSPB1, IDH1, IFNG, IL33, IL6, IREB2, ISCU, JDP2, JUN, KEAP1, KLHL24, KRAS, LAMP2, LONP1, LPCAT3, LPIN1, LURAP1L, MAFG, MAP1LC3A, MAP3K5, MAPK1, MAPK14, MAPK3, MAPK8, MAPK9, MIOX, MT1G, MT3, MTDH, MTOR, MUC1, MYB, NCF2, NCOA4, NF2, NFE2L2, NFS1, NGB, NNMT, NOS2, NOX1, NOX3, NOX4, NOX5, NQO1, NRAS, OTUB1, OXSR1, PANX1, PCK2, PEBP1, PGD, PHKG2, PIK3CA, PLIN2, PLIN4, PML, PRDX1, PRDX6, PRKAA1, PRKAA2, PROM2, PSAT1, PTGS2, RB1, RELA, RGS4, RIPK1, RPL8, RRM2, SAT1, SCD, SCP2, SELENOS, SESN2, SETD1B, SIRT1, SLC1A4, SLC1A5, SLC2A1, SLC2A12, SLC2A14, SLC2A3, SLC2A6, SLC2A8, SLC38A1, SLC3A2, SLC40A1, SLC7A11, SLC7A5, SNX4, SOCS1, SP1, SQLE, SQSTM1, SRC, SRXN1, STAT3, STEAP3, STMN1, TF, TFAP2C, TFR2, TFRC, TGFBR1, TLR4, TMBIM4, TNFAIP3, TP53, TP63, TRIB3, TSC22D3, TUBE1, TXNIP, TXNRD1, UBC, ULK1, ULK2, VDAC2, VEGFA, VLDLR, WIPI1, WIPI2, XBP1, YWHAE, YY1AP1, ZEB1, ZFP36, ZFP69B, ZNF419
